Paper: PMC7503966
Gene lists read by software from the paper's tables and supplementary files (Rummagene). Names were converted to human gene symbols, whatever the organism studied; row order is not kept.

Column: ijerph-17-06318.nxml--Unnamed_0
Caption: **Table 5**  Kendall’s Tau-b biserial point correlations between MSP, stress, and physical disordersMSPWDHBPDIHCHDRPMISPBCP
Genes (7): TFF2, BLOC1S3, OPN1SW, TCN1, HTT, SLC4A1, MITF
